Gene lists read by software from the paper's tables and supplementary files (Rummagene). Names were converted to human gene symbols, whatever the organism studied; row order is not kept.

Genes (169): ADAMTSL4 ADGRG1 ADPGK AFG2A AGO2 AMT ANK2 ANKRD13A APBB3 ATP1A1 ATP1A3 BAZ2A BCAT2 BORCS6 BRD3 BUB1 C1orf116 C1orf74 C4orf33 CAMK2G CAPN11 CCNL1 CD2 CDIN1 CDK5RAP2 CDK5RAP3 CEBPA CEBPB CEP19 CKLF CORO1C CPNE2 CRTAP CST3 CSTF2 CTSS CYP51A1 CYREN DAAM1 DAPK1 DDX42 DGKZ DUSP6 ELMOD2 EPHA10 EVPL FBXL5 FBXO33 FBXO36 FTH1 FTSJ3 FUBP1 GAA GART GATAD2A GCN1 GDPD3 GEM GPC4 GRM3 GRSF1 GSN HCFC1 HEBP1 HNRNPDL HOXB8 HSP90AB1 HSPA2 ICA1L IMPA2 ITM2B KCNAB2 KCNRG KHDRBS3 KIAA0319L KRT7 L3HYPDH LGALS3 LOXL2 LRFN2 MACROH2A1 MAP3K3 MAP3K7CL MICAL1 MICAL2 MLLT6 MNDA MTHFD1 MYH9 NCOA1 NDRG3 NDUFAF7 NHERF1 NIP7 NKTR NPEPL1 ODF2 PADI2 PCLAF PGBD5 PHACTR1 PHF19 PIGL PKD1 PLOD1 PLXNC1 POMGNT2 PRMT3 PSAP R3HDM2 RAB11FIP4 RAB30 RBKS RBPMS RNASEH2A RPS20 RSAD1 RTN1 SASH1 SATB1 SCNN1A SDAD1 SEC63 SELENOP SH3TC1 SKIL SLC2A1 SLC35F6 SLC39A4 SLC43A3 SLC44A3 SLC4A10 SLCO4C1 SMAD7 SMC6 SMPD1 SNX15 SORBS1 SPATA20 SPRED2 SS18 STOM SUGT1 SYNE1 TAF1C TBX20 TEAD2 TKT TLR9 TMC8 TMEM102 TNK2 TNNT2 TPR TRAF3 TRIM3 TRIM33 TSPAN14 UBE2D1 UBE2R2 UBE3B UHRF1 WWP1 XPO6 YPEL5 ZBTB45 ZDHHC9 ZMYND12 ZNF341
Column: nl3042917_si_005.xlsx-OWY_Overlap_with_ANOVA-ORKIN_TCFCP2L1
Caption: nl3042917_si_005.xlsx

Genes (13): BAZ2A CCNL1 CSTF2 EIF4E3 GCN1 HNRNPDL HSP90AB1 MLLT6 NDUFAF7 OXA1L PCBP2 RPS20 ZDHHC6
Column: nl3042917_si_005.xlsx-OWY_Overlap_with_ANOVA-ORKIN_CTR9
Caption: nl3042917_si_005.xlsx

Genes (12): AMT ATP9B CABCOCO1 CALR3 CIART DUSP6 PHACTR1 SF3B1 SMC6 SORBS1 YJU2B ZC3HAV1
Column: nl3042917_si_005.xlsx-OWY_Overlap_with_ANOVA-ORKIN_GCN5L2
Caption: nl3042917_si_005.xlsx

Genes (45): ADPGK ALAD AMPD2 APBB3 C1orf74 CDC42EP3 CDK5RAP3 DDX42 FBXO36 FTSJ3 FUBP1 GGA2 GORASP1 GRWD1 HNRNPDL HSPA2 IFT81 KDM8 MAN2C1 MNAT1 MTHFD1 NDUFAF7 NIP7 NKTR NPHP1 OXA1L P4HB PCLAF PPIL2 RBKS RECQL5 RPP38 RRS1 SAFB2 SLC39A4 SLC6A9 SMAD7 SS18 TBX20 THOC6 TTC21A UHRF1 ZKSCAN1 ZMYND12 ZNF341
Column: nl3042917_si_005.xlsx-OWY_Overlap_with_ANOVA-ORKIN_DMAP1
Caption: nl3042917_si_005.xlsx

Genes (73): ACTB ADPGK ALAD AMPD2 ARHGDIB ATP1A3 ATP2B2 ATP9B BLOC1S3 BORCS6 C10orf88 C1orf74 CAPN2 CDC25B CDC42EP3 CDK5RAP2 CEBPA CEP78 CRTAP CTBP2 DCLRE1A DDX42 DUSP6 FTSJ3 FUBP1 GAA GART GPR135 HCFC1 HNRNPDL HSPA2 INSIG1 JPH4 KCNAB2 KDM8 KIAA0319L L3HYPDH LETMD1 LRRC8C MAN2C1 MAP3K3 MEIS1 NOB1 OCLN ODF2 OXA1L P4HB PDRG1 PIGL PPIL2 RAB24 RAD9A RASSF1 RBKS RIOK1 RRS1 RSAD1 RXRG SDC1 SF3B1 SLC44A3 SLC6A9 SMAD7 SPRED2 SS18 STOM TMEM102 TPR UHRF1 USP15 ZC3HAV1 ZDHHC6 ZNF106
Column: nl3042917_si_005.xlsx-OWY_Overlap_with_ANOVA-ORKIN_ACH4
Caption: nl3042917_si_005.xlsx

Genes (193): AACS ABHD3 ACRBP ACTB ADCY3 ADPGK AFG2A ALAD ALDH2 ALDH3A2 AMPD2 AMT ANKRD13A ANKRD17 ANKRD49 AP3S1 APBB3 APOBR ARF3 ARRB2 ARRDC4 ATP1A3 BAZ2A BCAT2 BLOC1S3 BORCS6 BRD3 BUB1 C10orf88 C1orf74 C4orf33 CACNA2D3 CAPN2 CCDC106 CCDC127 CCDC86 CCNL1 CD34 CDC25B CDC42EP3 CDIN1 CDK5RAP2 CDK5RAP3 CDKAL1 CEBPA CEP19 CEP78 CFAP410 CFDP1 CIART CMTR1 CRTAP CST3 CTBP2 CTBS CYP51A1 CYREN DAAM1 DAPK1 DBNDD1 DCLRE1A DDX42 DFFA DGKZ DISC1 DLAT DRC4 DUSP6 ELMOD2 EVC EXOC7 FBXO36 FHOD1 FRAS1 FRMD6 FTH1 FTSJ3 FUBP1 GAA GART GATAD2A GCN1 GGA2 GNS GORASP1 GPR135 HCFC1 HEBP1 HNRNPDL HSP90AB1 HSPA2 HYAL2 IMPA2 INPPL1 INSIG1 INTS1 ITM2B ITPR3 JPH4 KCNAB2 KDM8 KIAA0319L KIF21B KLHL20 KSR1 L3HYPDH LETMD1 LMO2 LYZL4 MACROH2A1 MAN2C1 MAP3K3 MEIS1 MLLT6 MTHFD1 MYH9 NANP NDE1 NDUFAF7 NHERF1 NIP7 NKTR NOB1 NOL10 NPEPL1 NPHP1 OCLN ODF2 OSBPL8 OXA1L P4HA2 P4HB PAG1 PCLAF PDRG1 PEX26 PEX6 PHF19 PIGL PKD1 PLOD1 PLXNC1 POMGNT2 PPIL2 PRKACB PTCD1 PTER PYGL RAB11FIP4 RAB24 RAB27A RAB32 RAD9A RASEF RASGRP1 RASSF1 RBBP6 RBKS RBPMS RECQL5 RIOK1 RNASEH2A RPN2 RPS20 RRS1 RSAD1 RXRA RXRG SAFB2 SASH1 SATB1 SDAD1 SDC1 SEC63 SF3B1 SFXN5 SIN3B SKIL SLC25A37 SLC2A1 SLC30A7 SLC44A3 SLC6A6 SLC6A9 SMAD7 SMC6 SNX30 SNX9 SORBS1 SPG21 SPIDR SPRED2 YJU2B
Column: nl3042917_si_005.xlsx-OWY_Overlap_with_ANOVA-ORKIN_ACH3
Caption: nl3042917_si_005.xlsx

Genes (193): AACS ABHD3 ABT1 ACTB ACVR1B ADCY3 ADGRG1 ADPGK ALAD ALDH2 ALDH3A2 AMPD2 AMT ANK2 ANKRD13A ANKRD17 ANKRD49 AP3S1 APBB3 APOBR ARF3 ARHGAP4 ARRB2 ARRDC4 ATP1A1 ATP1A3 ATP2B2 ATP9B BAZ2A BCAT2 BLOC1S3 BORCS6 BRD3 BRI3 BRSK2 BUB1 C10orf88 C1orf74 C4orf33 CALR3 CAMK2G CAPN2 CCDC106 CCDC127 CCDC86 CCNL1 CD34 CDC25B CDC42EP3 CDIN1 CDK5RAP2 CDK5RAP3 CDKAL1 CEBPA CEP19 CEP78 CFAP410 CFDP1 CIART CKLF CMTR1 COL4A3 CORO1C CRTAP CST3 CSTF2 CSTPP1 CTBP2 CTBS CYP51A1 CYREN DAAM1 DAPK1 DBNDD1 DCLRE1A DDX42 DFFA DGKZ DLAT DRC4 DUSP6 DYNLT3 DYRK1B ELMOD2 EPHA10 EVC EXOC7 EXT2 FBXO36 FHOD1 FRAS1 FRMD6 FTH1 FTSJ3 FUBP1 GAA GABRA2 GART GATAD2A GCN1 GDPD3 GEM GGA2 GNS GORASP1 GPC4 GPR135 GRIPAP1 GRSF1 GRWD1 HCFC1 HEBP1 HNRNPDL HSP90AB1 HSPA2 HYAL2 ICA1L IFT81 IMPA2 INPPL1 INSIG1 INTS1 ITM2B ITPR3 JPH4 KCNAB2 KCNE3 KCNN3 KCNRG KDM8 KHDRBS3 KIAA0319L KIAA0930 KIAA1328 KIF21B KLHL20 KSR1 L3HYPDH LCP1 LETMD1 LGALS3 LIAT1 LMO2 LOXL2 LRFN2 LRRC56 LRRC8C LYZL4 MACROH2A1 MAN2C1 MAP3K3 MEIS1 MIB1 MICAL1 MLKL MLLT6 MNAT1 MRPL16 MTCH1 MTHFD1 MTMR7 MYH9 MYLIP NANP NDE1 NDRG3 NDUFAF7 NFRKB NIP7 NKTR NOB1 NOL10 NPHP1 OCLN ODF2 OSBPL8 OXA1L P4HA2 P4HB PADI2 PAG1 PCBP2 PCLAF PDRG1 PEX26 PEX6 PIGL POMGNT2 R3HCC1L SLC35F6 SPIDR TMEM260 YJU2B
Column: nl3042917_si_005.xlsx-OWY_Overlap_with_ANOVA-ORKIN_3MEH3K4
Caption: nl3042917_si_005.xlsx

Genes (193): ABHD3 ABT1 ACRBP ACTB ACVR1B ADPGK AGO2 ALAD ALDH2 ALDH3A2 AMPD2 AMT ANKRD13A ANKRD17 ANKRD49 AP3S1 APBB3 APOBR ARF3 ARHGAP10 ARHGAP4 ARRB2 ARRDC4 ATP1A1 ATP9B BAZ2A BCAT2 BLOC1S3 BRD3 BRI3 BUB1 C10orf88 C1orf74 C4orf33 CALR3 CAMK2G CCDC127 CCDC86 CCNL1 CDC25B CDIN1 CDK5RAP2 CDK5RAP3 CDKAL1 CEBPB CEP78 CFDP1 CHLSN CKLF CMTR1 CORO1C CRTAP CST3 CSTF2 CTBP2 CTBS CYP51A1 CYREN DAAM1 DAPK1 DCLRE1A DDX42 DFFA DGKZ DLAT DTWD2 DUSP6 ELMOD2 EVC EXOC7 EXT2 FBXL5 FBXO36 FHOD1 FNDC3B FRMD6 FTH1 FTSJ3 FUBP1 GART GATAD2A GCN1 GDPD3 GEM GGA2 GNS GORASP1 GPR135 GRSF1 GRWD1 HCFC1 HDAC11 HEBP1 HNRNPDL HSP90AB1 HSPA2 HYAL2 IMPA2 INPPL1 INSIG1 ITM2B ITPR3 KCNAB2 KDM8 KHDRBS3 KIAA0319L KIAA0930 KIAA1328 KLHL20 KSR1 L3HYPDH LARP6 LGALS3 LOXL2 LRRC56 MACROH2A1 MAN2C1 MAP3K3 MIB1 MICAL1 MLLT6 MNAT1 MRPL16 MTCH1 MTHFD1 MTMR7 MYH9 MYLIP NANP NDE1 NDUFAF7 NFRKB NIP7 NKTR NOB1 NOL10 NPHP1 OCLN ODF2 OSBPL8 OXA1L P4HA2 P4HB PCBP2 PCLAF PDRG1 PEX26 PEX6 PIGL PIM2 PKD1 PLOD1 POMGNT2 PPIL2 PPM1F PRKACB PRMT3 PSAP PTCD1 PURG R3HCC1L RAB11B RAB24 RAB27A RAB30 RAD9A RASSF1 RAVER2 RBBP6 RBKS RBPMS RCBTB2 RECQL5 RIOK1 RNASEH2A RNF25 RPN2 RPP38 RPS20 RRS1 RSAD1 RTN1 SAFB2 SASH1 SCPEP1 SDAD1 SDC1 SF3B1 SFXN5 SLC35F6 SPIDR TMEM260 YJU2B
Column: nl3042917_si_005.xlsx-OWY_Overlap_with_ANOVA-ORKIN_E2F1
Caption: nl3042917_si_005.xlsx

Genes (148): AACS ACRBP ACTB ADAMTSL4 ADCY3 ADPGK AFG2A ALAD ALDH3A2 AMPD2 AMT ANK2 ANKRD49 ARHGAP4 ARRB2 ARRDC4 ATP1A1 BORCS6 BRD3 BUB1 C10orf88 C1orf74 CALR3 CCDC127 CCDC86 CCNL1 CDC25B CDIN1 CDK5RAP2 CDK5RAP3 CDKAL1 CEBPA CEP19 CEP78 CFDP1 CKLF CMTR1 CSTF2 CTBP2 CYP51A1 DCLRE1A DDX42 DGKZ DUSP6 ELMOD2 EVC FHOD1 FRAS1 FTH1 FTSJ3 FUBP1 GART GATAD2A GGA2 GPR135 HCFC1 HNRNPDL HSPA2 HYAL2 IFT81 INPPL1 INSIG1 ITPR3 KCNAB2 KDM8 KHDRBS3 KIAA0319L KSR1 LRRC56 LRRC8C LYZL4 MAN2C1 MAP3K3 MEIS1 MLLT6 MTCH1 MTHFD1 MYH9 MYLIP NANP NDUFAF7 NHERF1 NKTR NOL10 ODF2 P4HB PCLAF PIGL PPIL2 PSAP PTCD1 R3HCC1L RAB11B RAB27A RAB30 RAD9A RASGRP1 RASSF1 RBKS RCBTB2 RECQL5 RNASEH2A RPN2 RPP38 RPS20 RRS1 SASH1 SDC1 SF3B1 SFXN5 SHCBP1 SLC30A7 SLC39A4 SLC40A1 SLC44A3 SLC6A6 SLC6A9 SMAD7 SMC6 SORBS1 SPIDR SPRED2 SS18 SUGT1 TBX20 TGFB1 THOC6 TKT TMC8 TNFSF9 TPCN1 TPP2 TPR TRIM33 TRPS1 UHRF1 USP49 VAMP1 WNK1 WT1 YJU2B ZC3HAV1 ZDHHC17 ZDHHC6 ZIK1 ZMYND12 ZNF106 ZNF526
Column: nl3042917_si_005.xlsx-OWY_Overlap_with_ANOVA-ORKIN_E2F4
Caption: nl3042917_si_005.xlsx

Genes (103): AACS ADPGK AFG2A ALAD AMPD2 AMT ANKRD49 APBB3 APOBR ARF3 ARRB2 BORCS6 BUB1 C1orf74 CALR3 CAMK2G CCDC86 CCNL1 CDC42EP3 CDIN1 CDK5RAP2 CDK5RAP3 CDKAL1 CEP78 CFDP1 CHLSN CIART CKLF CRTAP CTBP2 DUSP6 EVC FTSJ3 FUBP1 GAA GART GATAD2A GGA2 GNS GPR135 GRWD1 HCFC1 HSP90AB1 HYAL2 INSIG1 KCNAB2 KDM8 KLHL20 L3HYPDH LRRC56 MAN2C1 MLLT6 MTHFD1 NANP NDUFAF7 NIP7 NOB1 NOL10 NPHP1 P4HB PCLAF PDRG1 PIGL PPIL2 RAB24 RAB27A RAB30 RAD9A RASEF RBKS RNASEH2A RNF25 RPN2 RPP38 RPS20 RRS1 RSAD1 SDAD1 SDC1 SF3B1 SLC20A2 SLC25A37 SLC30A7 SLC6A9 SPG21 SPIDR SS18 TAF1C THOC6 TKT TMC8 TPP2 TPR UHRF1 VAMP1 XPO6 YJU2B ZC3HAV1 ZDHHC6 ZMYND12 ZNF106 ZNF341 ZNF526
Column: nl3042917_si_005.xlsx-OWY_Overlap_with_ANOVA-ORKIN_CMYC
Caption: nl3042917_si_005.xlsx

Genes (153): AACS ACTB ADCY3 ADGRG1 ADPGK AFG2A ALAD ALDH2 AMPD2 AMT ANKRD49 APOBR ARRB2 ARRDC4 ATP1A1 ATP1A3 C10orf88 C1orf74 CALR3 CCDC106 CCDC127 CCDC86 CCNL1 CDC42EP3 CDIN1 CDK5RAP2 CDK5RAP3 CEBPA CEP78 CFDP1 CIART CKLF CRTAP CST3 CTBP2 CYP51A1 DCLRE1A DFFA DGKZ DUSP6 ELMOD2 EVC EXT2 FRAS1 FTH1 FTSJ3 FUBP1 GAA GART GATAD2A GGA2 GNS GORASP1 GPR135 GRM3 GRWD1 HNRNPDL HSPA2 HYAL2 IMPA2 INSIG1 JPH4 KCNAB2 KDM8 KLHL20 KSR1 L3HYPDH LETMD1 LIAT1 LRFN2 LRRC56 LYZL4 MAN2C1 MAP3K3 MEIS1 MICAL2 MLKL MLLT6 MNAT1 MRPL16 MTHFD1 NDUFAF7 NHERF1 NIP7 NKTR NOB1 NPEPL1 NPHP1 ODF2 P4HB PAG1 PCLAF PDRG1 PIGL POMGNT2 PPIL2 RAB24 RAB27A RAB30 RAD9A RASEF RASSF1 RBKS RCBTB2 RIOK1 RNASEH2A RNF25 RPP38 RRS1 RSAD1 SASH1 SDC1 SLC20A2 SLC25A37 SLC2A1 SLC30A7 SLC39A4 SLC6A9 SLCO4C1 SMAD7 SNX15 SNX30 SPG21 SPIDR SPRED2 SS18 STOM SUGT1 TAF1C TBX20 TEAD2 THOC6 TKT TMC8 TMED4 TMEM102 TMEM144 TMEM145 TPP2 TPR TSPAN14 TTC21A UHRF1 VAMP1 VCPIP1 WNK1 YJU2B ZC3HAV1 ZIK1 ZMYND12 ZNF106 ZNF341 ZNF526
Column: nl3042917_si_005.xlsx-OWY_Overlap_with_ANOVA-ORKIN_MAX
Caption: nl3042917_si_005.xlsx

Genes (160): ACRBP ACTB ADPGK AFG2A AGO2 ALAD ALDH3A2 AMPD2 AMT ANKRD17 ANKRD49 APBB3 APOBR ARRB2 ARRDC4 ATP1A1 BAZ2A BCAT2 BLOC1S3 BRD3 BUB1 C10orf88 C4orf33 CAMK2G CCDC106 CCDC86 CCNL1 CDC25B CDC42EP3 CDIN1 CDK5RAP3 CEBPB CEP78 CFDP1 CHLSN CIART CMTR1 CORO1C CRTAP CSTF2 CTBP2 CTBS CYP51A1 DAAM1 DAPK1 DCLRE1A DDX42 DGKZ DUSP6 DYRK1B EVC EXT2 FBXL5 FBXO36 FHOD1 FNDC3B FTH1 FTSJ3 FUBP1 GART GCN1 GGA2 GORASP1 GPR135 GRWD1 HCFC1 HNRNPDL HSP90AB1 HYAL2 IMPA2 INSIG1 ITPR3 KCNAB2 KIAA0319L KSR1 L3HYPDH LRRC56 MACROH2A1 MIB1 MRPL16 MTCH1 MTHFD1 MTMR7 MYH9 NCOA1 NDE1 NDUFAF7 NFRKB NHERF1 NIP7 NOB1 NPEPL1 ODF2 OSBPL8 P4HA2 P4HB PCBP2 PCLAF PDRG1 PIGL PKD1 PPM1F PRKACA PRMT3 RAB24 RAB27A RAB30 RAD9A RASSF1 RBBP6 RBKS RCBTB2 RNASEH2A RPN2 RPP38 RPS20 RRS1 RSAD1 SAFB2 SASH1 SCNN1A SCPEP1 SDAD1 SDC1 SFXN5 SH3TC1 SKIL SLC20A2 SLC25A37 SLC30A7 SLC6A6 SLC6A9 SMAD7 SMC6 SNX30 SPRED2 SS18 TAF1C TKT TMC8 TMEM102 TNK2 TPP2 TPR TRIM33 TRPS1 TTC21A UBE3B UHRF1 USP15 VAMP1 WNK1 WWP1 XPO6 ZBTB45 ZDHHC9 ZKSCAN1 ZMYND12 ZNF106 ZNF341
Column: nl3042917_si_005.xlsx-OWY_Overlap_with_ANOVA-ORKIN_NMYC
Caption: nl3042917_si_005.xlsx

Genes (163): ACTB ADCY3 ADPGK AGO2 ALAD ALDH3A2 AMT ANKRD13A ANKRD17 ANKRD49 ARF3 ATP1A3 ATP9B BLOC1S3 BRD3 BRI3 BUB1 C10orf88 CALR3 CAMK2G CAPN11 CAPN2 CCDC106 CCDC127 CCDC86 CCNL1 CEBPB CEP19 CFDP1 CIART CKLF CMTR1 CRTAP CTBP2 CTBS DBNDD1 DCLRE1A DDX42 DGKZ DLAT DRC4 DTWD2 DUSP6 ECHDC3 EVC EVPL EXT2 FBXL5 FBXO36 FHOD1 FNDC3B FRMD6 FUBP1 GAA GART GATAD2A GCN1 GNS GORASP1 GRSF1 GRWD1 HDAC11 HNRNPDL HSP90AB1 ICA1L IFT81 IMPA2 INSIG1 ITM2B ITPR3 JPH4 KCNN4 KIAA0319L LRRC56 MACROH2A1 MAN2C1 MAP3K3 MIB1 MLLT6 MTHFD1 MTMR7 NDE1 NIP7 NOL10 NPEPL1 NPHP1 ODF2 OXA1L PCBP2 PDRG1 PEX6 PIGL PKD1 PPM1F PRKACA PRKACB PSAP PTER PURG R3HCC1L RAB11B RAB24 RAB30 RAD9A RASEF RASSF1 RBBP6 RBKS RCBTB2 RIOK1 RNASEH2A RPN2 RPS20 RRS1 RUFY2 RXRA SAFB2 SASH1 SCNN1A SDAD1 SEC63 SF3B1 SH3TC1 SIN3B SLC20A2 SLC30A7 SLC39A4 SLC6A6 SLC6A9 SMAD7 SMC6 SMPD1 SNX15 SNX9 SPRED2 SS18 SUGT1 TAF1C TEAD2 TKT TMC8 TMEM260 TNK2 TPP2 TPR TRIM3 TRIM33 TRPS1 TTC21A TTLL3 UBE2D1 UBE2R2 UHRF1 WNK1 WWP1 XPO6 ZBTB45 ZC3HAV1 ZDHHC17 ZKSCAN1 ZMYND12 ZNF106 ZNF341
Column: nl3042917_si_005.xlsx-OWY_Overlap_with_ANOVA-ORKIN_ZFX
Caption: nl3042917_si_005.xlsx

Genes (46): ALDH2 ALDH3A2 BCAT2 CAPN2 CCNL1 CDK5RAP2 CTBP2 EVC FBXO36 FTSJ3 GAA GART GGA2 GRSF1 GRWD1 HCFC1 HSP90AB1 HYAL2 INSIG1 ITM2B KIAA1328 KIF21B MLLT6 NDE1 NDRG3 NDUFAF7 NIP7 NPHP1 ODF2 OXA1L P4HB PIGL PLOD1 PPIL2 PTER RAB24 RBKS RRS1 RTN1 SATB1 SF3B1 SH3TC1 SLC35F4 SMAD7 SUGT1 ZC3HAV1
Column: nl3042917_si_005.xlsx-OWY_Overlap_with_ANOVA-ORKIN_REX1
Caption: nl3042917_si_005.xlsx

Genes (16): AFG2A ANKRD49 C1orf74 CAMK2G DBNDD1 DRC4 FHOD1 KDM8 LRRC56 NOB1 PPIL2 SLC20A2 SNX30 TPP2 VCPIP1 ZNF526
Column: nl3042917_si_005.xlsx-OWY_Overlap_with_ANOVA-ORKIN_TIP60
Caption: nl3042917_si_005.xlsx

Genes (51): ACTB ADAMTSL4 ADPGK ANKRD17 ANKRD49 CACNA2D3 CAMK2G CEBPA CEP78 CPNE2 CRTAP DCLRE1A DGKZ FNDC3B FRAS1 FRMD6 FUBP1 GGA2 HK3 HNRNPDL HYAL2 LMO2 LOX LRRK2 NDRG3 NHERF1 OCLN P4HB PIGL PKD1 PLOD1 PLXNC1 POMGNT2 PTCD1 RAB30 RASGRP1 RAVER2 RBKS RPS20 SLC2A1 SMAD7 SMPD1 SNX9 SS18 TKT TMEM260 TNFAIP2 TPR TSPAN14 XPO6 ZNF106
Column: nl3042917_si_005.xlsx-OWY_Overlap_with_ANOVA-ORKIN_CNOT3
Caption: nl3042917_si_005.xlsx

Genes (99): ADAMTSL4 ADPGK ALAD ANK2 ANKRD13A ANKRD17 ARF3 ARRB2 ATP1A1 ATP1A3 BLOC1S3 BRD3 CAPN2 CCDC106 CEBPA CEBPB CEP78 CFDP1 CKLF CPNE2 CRTAP CTBP2 CYREN DCLRE1A DFFA DGKZ DISC1 DUSP6 EIF4E3 ELMOD2 EVC FNDC3B FRAS1 FRMD6 FUBP1 GGA2 GPR135 HNRNPDL HSP90AB1 HYAL2 INPPL1 INSIG1 ITM2B ITPR3 KCNRG KIAA0319L KIAA1328 KSR1 LARP6 LETMD1 LMO2 LRRK2 NOB1 NPY1R OSBPL8 PIGL PKD1 PLOD1 PLXNC1 POMGNT2 PRKCQ PTCD1 RASEF RASGRP1 RBKS RBMS1 RNASEH2A RPN2 RPS20 RRS1 RXRG SDC1 SF3B1 SLC2A1 SLC35F4 SLC6A6 SMAD7 SNX30 SNX9 SORBS1 SPG21 SPRED2 SS18 TAF1C THOC6 TKT TMEM145 TNXB TPR TRAF6 TRHDE TRIM33 TSPAN14 UBE2D1 WT1 XPO6 ZDHHC17 ZDHHC6 ZNF106
Column: nl3042917_si_005.xlsx-OWY_Overlap_with_ANOVA-ORKIN_TRIM28
Caption: nl3042917_si_005.xlsx

Genes (127): ACTB ACVR1B ADCY3 AGO2 ALDH2 AMT ANK2 ASAH2B ATP1A1 ATP2B2 ATP9B ATXN7L1 BAZ2A BCAT2 BORCS6 BUB1 C10orf88 C9orf72 CALR3 CCL25 CCNY CD160 CD2 CDC42EP3 CEP78 CST3 CTBP2 CTSS DDX42 DFFA DGKZ DTWD2 DUSP6 EVC FBXL5 FNDC3B FRMD6 GABRG1 GATAD2A GGA2 GPC4 GPRIN1 GRSF1 GSN HK3 HNRNPDL HSPA2 HYAL2 IL20RA IMPA2 INPPL1 KCNN3 KCNRG KIF21B KLHL20 L3HYPDH LETMD1 MACROH2A1 MAN2C1 MEIS1 MLKL MLLT6 MNAT1 MTCH1 MYH9 NANP NDE1 NOB1 NPHP1 PDRG1 PEX6 PIM2 PLOD1 PNPLA1 POMGNT2 POU6F1 PPM1F PRKACB PRMT3 PROX2 PTGS1 R3HCC1L RAB30 RASGRP1 RASSF1 RNASEH2A RPS20 RXRA RXRG SASH1 SATB1 SCNN1A SCPEP1 SELENOP SKIL SLC20A2 SLC2A1 SLC30A7 SLC39A4 SLC44A3 SLC6A6 SLCO4C1 SMAD7 SNX9 SORBS1 SORT1 SPRED2 SS18 SUGT1 TAF1C TBCEL TEKT5 TMEM145 TNK2 TRERF1 TRIM33 TSPAN14 TTLL3 USP49 VAMP1 VAV3 WNT8A WWP1 YPEL5 ZC3HAV1 ZKSCAN1 ZNF526
Column: nl3042917_si_005.xlsx-OWY_Overlap_with_ANOVA-YOUNG_OCT4
Caption: nl3042917_si_005.xlsx

Genes (102): ACVR1B ADAMTSL4 AGO2 ALDH2 ALDH3A2 AMT ANK2 ANKRD17 APOBR ARHGAP10 ASAH2B ATP1A1 ATP2B2 ATXN7L1 BAZ2A BCAT2 BLOC1S3 BORCS6 BUB1 CCL25 CD160 CD2 CDC42EP3 CDIN1 CST3 CTBP2 CYP51A1 DTWD2 DUSP6 EVC FNDC3B FRMD6 GGA2 GPATCH3 GPC4 GRSF1 GSN HK3 HNRNPDL HSP90AB1 HYAL2 IL20RA IMPA2 INPPL1 KANSL1 KCNRG KHDRBS3 LETMD1 MACROH2A1 MEIS1 MLLT6 MYH9 NDUFAF7 NPY1R P4HB PCGF5 PHACTR1 PHF19 PIM2 PLOD1 PNPLA1 POMGNT2 PRKCQ PRMT3 PTCD1 PTGS1 RAB11B RAB24 RAB30 RASGRP1 RASSF1 RNASE11 RNASEH2A RXRA SASH1 SATB1 SCNN1A SF3B1 SKIL SLC20A2 SLC6A6 SLCO4C1 SMAD7 SNX9 SORBS1 SORT1 SPRED2 SS18 SUGT1 TMED4 TMEM145 TNK2 UBE2R2 VAMP1 VAV3 WNK1 WWP1 YPEL5 ZC3HAV1 ZIK1 ZKSCAN1 ZNF526
Column: nl3042917_si_005.xlsx-OWY_Overlap_with_ANOVA-YOUNG_SOX2
Caption: nl3042917_si_005.xlsx

Genes (102): ACVR1B ADAMTSL4 ADPGK ALDH2 AMPD2 AMT ANKRD17 ARHGAP10 ATP1A1 ATP2B2 ATXN7L1 BAZ2A BCAT2 BUB1 C1orf116 CALR3 CCL25 CD2 CD4 CDC42EP3 CDIN1 CPNE2 CRTAP CST3 CTBP2 CYP51A1 DAPK1 DCLRE1A DNASE1 DTWD2 DUSP6 FBXL5 FNDC3B GPC4 GRSF1 GSN HK1 HK3 HNRNPDL HSPA2 HYAL2 IL20RA INPPL1 KCNA2 KCNRG KDM8 KHDRBS3 KSR1 L3HYPDH LETMD1 MACROH2A1 MAP3K3 MAP4K3 MEIS1 MICAL1 MLLT6 MTHFD1 MYH9 NANP NDE1 NIP7 PHACTR1 PIK3R5 PIM2 PLOD1 POMGNT2 PRMT3 PTGS1 RAB24 RASGRP1 RECQL5 RNASE11 RXRA RXRG SASH1 SATB1 SF3B1 SKIL SLC2A1 SLC44A3 SLC6A6 SLCO4C1 SMAD7 SMPD1 SORBS1 SPRED2 SS18 SUGT1 TAAR2 TNK2 TRERF1 TTLL3 UHRF1 USP49 VAV3 VCPIP1 WNT8A WWP1 YPEL5 ZC3HAV1 ZDHHC17 ZKSCAN1
Column: nl3042917_si_005.xlsx-OWY_Overlap_with_ANOVA-YOUNG_NANOG
Caption: nl3042917_si_005.xlsx

Genes (36): ADPGK ALDH2 AMT C1orf116 CD2 CD4 CDC42EP3 CEP78 CST3 DUSP6 FBXL5 GPC4 GRSF1 GSN HNRNPDL HYAL2 KIF21B LETMD1 MACROH2A1 MLLT6 PHACTR1 PIK3R5 PRKACB PTGS1 RASGRP1 RXRA RXRG SASH1 SATB1 SMAD7 SPRED2 SS18 TMEM145 TNK2 UHRF1 WNT8A
Column: nl3042917_si_005.xlsx-OWY_Overlap_with_ANOVA-YOUNG_TCF3
Caption: nl3042917_si_005.xlsx

Genes (59): ABHD3 ARHGAP10 ATP2B2 BRSK2 CACNA2D3 CAPN2 CDC42EP3 CEBPA CPNE2 DISC1 EPHA10 FRAS1 FRMD3 GABRA2 GEM GRM3 GSN HOXB8 HS3ST2 HSPA2 IL20RA KCNA2 KCNE3 KCNK2 KSR1 LARP6 LGALS3 LMO2 LOX LRFN2 LRRC8C LRRK2 LYZL4 MEIS1 NOL4L NPY1R OCLN PAG1 PCGF5 PHF19 PLXNC1 POU6F1 PRKCQ RAB32 RASEF RASGRP1 RTN1 RXRG SATB1 SLC35F4 TBX20 TGFB1 TNFAIP2 TNXB TRHDE VAV3 WNT10A WT1 ZC3HAV1
Column: nl3042917_si_005.xlsx-OWY_Overlap_with_ANOVA-YOUNG_SUZ12
Caption: nl3042917_si_005.xlsx

Genes (191): ABT1 ACTB ACVR1B ADPGK AFG2A AGO2 ALAD ALDH2 AMPD2 ANKRD13A ANKRD17 ANKRD49 ARF3 ARHGAP10 ARRB2 ARRDC4 ATP1A1 ATP9B BAZ2A BCAT2 BLOC1S3 BRD3 BRI3 BTAF1 BUB1 C10orf88 CAMK2G CCDC86 CCNL1 CCNY CDIN1 CDK5RAP2 CDK5RAP3 CDKAL1 CEBPB CEP78 CFDP1 CHLSN CKLF CMTR1 CORO1C CRTAP CST3 CSTF2 CTBP2 CYP51A1 DDX42 DGKZ DLAT DRC4 DTWD2 DUSP6 DYRK1B ESCO1 FBXL5 FBXO33 FHOD1 FTH1 FTSJ3 FUBP1 GAA GART GATAD2A GCN1 GGA2 GNS GORASP1 GPC4 GRSF1 GRWD1 HCFC1 HNRNPDL HSP90AB1 HYAL2 IMPA2 INPPL1 INSIG1 ITM2B ITPR3 KANSL1 KHDRBS3 KIAA0930 L3HYPDH MACROH2A1 MAP4K3 MDN1 MIB1 MLLT6 MNAT1 MRPL16 MTCH1 MTHFD1 MTMR7 MYH9 NANP NDE1 NFRKB NHERF1 NIP7 NKTR NOB1 NOL10 ODF2 OXA1L P4HB PCBP2 PCLAF PDRG1 PEX6 PGBD5 PIGL PKD1 PPIL2 PRKACA PRMT3 PSAP PTCD1 R3HDM2 RAB11B RAB24 RAD9A RASSF1 RBBP6 RBKS RBMS1 RBPMS RCBTB2 RECQL5 RIOK1 RNASEH2A RNF25 RPN2 RPP38 RPS20 RRS1 RUFY2 SAFB2 SCPEP1 SDAD1 SDC1 SEC63 SF3B1 SHCBP1 SIN3B SKIL SLC20A2 SLC25A37 SLC2A1 SLC35F6 SLC39A4 SLC6A6 SLC6A9 SMAD7 SMC6 SNX30 SNX9 SPG21 SPRED2 SS18 SUGT1 TAF1C TBCEL TEAD2 THOC6 TKT TMED4 TNK2 TPP2 TPR TRAF6 TRERF1 TRIM33 TRPS1 TSPAN14 UBE2D1 UBE2R2 UBE3B UHRF1 USP15 VCPIP1 VPS39 WNK1 WWP1 XPO6 YJU2B YPEL5 ZDHHC17 ZDHHC6 ZKSCAN1 ZNF106 ZNF526
Column: nl3042917_si_005.xlsx-OWY_Overlap_with_ANOVA-YOUNG_H3K79me2
Caption: nl3042917_si_005.xlsx

Genes (80): ABT1 ACTB ADCY3 AMPD2 AMT ANKRD49 ARRDC4 BAZ2A BRD3 CAMK2G CCDC86 CCNL1 CFDP1 CST3 CTBP2 CYP51A1 DNASE1 DUSP6 DYRK1B FBXO33 FTH1 FTSJ3 FUBP1 GART GATAD2A GGA2 GRSF1 GRWD1 HCFC1 HNRNPDL HSP90AB1 HYAL2 IMPA2 INPPL1 INSIG1 MACROH2A1 MLLT6 MTCH1 MTMR7 MYH9 MYLIP NDE1 NIP7 NOB1 NOL10 ODF2 OXA1L P4HB PCBP2 PCLAF PDRG1 PPM1F PRMT3 RAD9A RASSF1 RBBP6 RBPMS RNASEH2A RPS20 SAFB2 SCPEP1 SF3B1 SIN3B SKIL SLC20A2 SLC2A1 SMAD7 SPRED2 TEAD2 TKT TMED4 TNK2 TPR UHRF1 VCPIP1 WNK1 XPO6 YJU2B ZNF106 ZNF526
Column: nl3042917_si_005.xlsx-OWY_Overlap_with_ANOVA-YOUNG_H3K36me3
Caption: nl3042917_si_005.xlsx

Paper: PMC3573729 (part 2 of 2)
